Paper: PMC11366763 (part 4 of 4)
Gene lists read by software from the paper's tables and supplementary files (Rummagene). Names were converted to human gene symbols, whatever the organism studied; row order is not kept.

Column: 41467_2024_51424_MOESM19_ESM.xlsx-exp2_cluster_3_VS_all-geneID
Genes (1293): N4BP2L2, CISD3, UBE2H, H2AZ2, ATP13A3, CREB3, SNRPB, CCT8, ABI3BP, SESN2, ANP32B, RRAGC, DHFR, RIOK3, RPL22L1, BRK1, SERBP1, TMEM59, NAE1, BIRC3, KLHL24, NPC2, FEN1, GADD45B, KLF9, UPP1, NUSAP1, PLIN3, EXOSC7, SUPT16H, SPAG9, SERF2, PHLDA2, CIRSR, HLA-B, CENPV, TMEM50A, GTF2B, HBEGF, KRT8, MRPS18B, GART, MGP, LRP8, OSTM1, ADSL, WAC, CSF1, PTPN12, PRDX3, UBE2S, MRPL3, NBR1, YME1L1, ASH1L, CDCA3, H3C4, TRIM56, DCTPP1, EIF1B, AFTPH, RUNX1, KIF20B, PDIA4, ALYREF, MSRB2, JUNB, AJUBA, KDM1A, CCNL1, APC, PLEKHB2, STC1, BCL10, PSMD8, CDKN2AIP, SELENOK, EPC1, RAB21, CENPH, GLUL, RABL6, VPS26A, TNFAIP3, GOLT1B, KIF5B, SNRNP25, NABP1, TTC1, LAMC2, NAMPT, NR1D2, MT2A, FASN, NLN, CCNG2, SELENOW, ATAD2, ACSL1, ARID4A, ENO1, RAB22A, H2AC12, DEF8, TRIP11, TRAM1, BOP1, NUFIP2, SELENOM, S100A4, CCT7, RPS17, SLC25A36, FUS, GCSH, PDCD4, PHLDA1, TRIP13, DLGAP5, KPNA2, VGLL3, CCN3, RLF, CFLAR, PPIF, AKAP13, SAT1, COX6A1, MRPS25, CARS1, TFG, RANBP1, PDAP1, FOXO3, NEU1, KHDC4, HSBP1L1, WARS1, IL6ST, TUBB, MT-ND3, SON, AZI2, SRM, YKT6, ATP5IF1, TUBA1A, FH, CLK4, ARID5B, RBBP6, JMY, CYLD, GPI, NCOA7, SMC4, BASP1, YTHDF2, AHR, RIOK1, DGUOK, ZNF24, TUFM, RAN, CEBPD, CENPE, TNRC6B, FERMT2, EMC3, BNIP3, EEF1B2, TMEM208, KLF4, KLF3, CCT6A, TKT, DNAJB2, PPIB, SYNCRIP, HMGB2, AHNAK2, PIK3R1, PLEC, SNAPC1, FKBP4, UBE2Q1, ATP5MC2, NFE2L1, SLC7A2, CSGALNACT2, NUPR1, PFDN5, TOP2A, TTF2, FN1, MYL12B, CKAP5, DPF2, FRMD6, SERTAD2, USP53, RBMS1, CYSTM1, PLK2, ATG12, PLCG2, TUBB2A, EPAS1, FBL, GFPT1, SEC61B, BLVRB, UBC, YPEL5, HLA-E, NR1D1, HELLS, THAP1, HNRNPM, CCNB1, TMEM156, AKIRIN2, ISCU, PERP, STX3, METRN, SNRPE, PGAM1, HNRNPDL, CDT1, C3, BNIP3L, SMIM14, MYC, DRAP1, NGRN, GGCT, CHMP4C, TNFAIP2, MZT2A, NSD2, TIPARP, CYB5D2, LMNB1, FOXO1, CHMP5, TCEAL4, TOLLIP, TAB2, PTMA, UQCC5, RSRC2, MRTO4, REST, PRR11, BZW2, TBX3, RPP21, RTN4, HACD3, JAK1, RIF1, S100A11, MRPL33, MRPL20, LAS1L, CTSB, RRAD, RPL26, MCM7, ASCC3, TERF2IP, MVP, SAT2, DNPH1, USP1, FOSL2, ITM2B, ANXA5, UBE2E1, ID2, SEC22B, SSBP1, MIMS1, PELO, SRP19, ZBED11, MTPN, HNRNPU, UBE2A, LDHB, MDN1, EIF3L, IRF1, BAG1, SPARC, RUVBL1, MT-ND6, MAFF, MT-ATP6, PPIA, BRD2, MT1E, PCLAF, RPS8, SIKE1, UHMK1, EIF4A1, ARMCX3, KNL1, SYF2, CES1, KRT75, HNRNPA1, TAF7, SUCLG2, CLDN1, PALLD, PUM1, CKS2, GOT2, TRIM28, WBP2, TFDP2, ABL2, DCN, ZBTB43, PI3, JPT1, ID1, HEXIM1, AAK1, RPL27A, DNMT1, TOMM22, ERVK3-1, MZT2B, MTHFD2L, AREG, BIRC2, HNRNPA3, ZNF791, YIPF3, BRI3BP, CALR, FLOT1, RPS14, GGNBP2, SPTY2D1, XRCC5, SMARCC1, AFF4, CD164, CCNA2, SUPT5H, ARL8B, ATP6V1G1, POMP, ZRANB2, ITGA6, CNBP, SDC4, LMO4, KIF23, TMED9, CDC42EP3, TYMS, PUM3, YY1AP1, CCDC174, SAP18, SMC2, PRDX5, KMT2E, KRT17, ZBTB20, HNRNPAB, GOLGA4, PPP1R15A, SLC37A4, ZBTB35, ETS1, VEGFA, SOX4, NFE2L2, G3BP1, PPP1R10, RBM39, CSAG1, CCT5, GOSR1, MIS18BP1, RPS19BP1, ACTB, KLF6, RPS11, ATP6V0B, IFI27L2, ATAD3A, FTL, HPS1, STMN1, ATG101, AHCY, S100P, VGLL4, ZNF503, CRTAP, FTH1, NPM3, CHCHD10, RBM3, DEK, ANLN, NOP56, COG3, HAPSTR1, MRPL12, RPS6, PRDX1, SNRPF, FAM168B, RPL4, IFRD2, TRAP1, NHP2, SAMSN1, LCN2, FANCI, ATAD5, RPSA, S100A13, SCAND1, IER2, DYNLL1, BEX1, TCEAL3, CPEB2, SNRPD3, CENPM, NDUFAF8, NSRP1, BUD31, POLD4, PEA15, DKC1, KDM2A, HMOX1, TOR1AIP2, RAMP1, TPX2, RPL10, RPS23, H1-3, KLF5, GTF2H1, DAB2, POLR3K, KMT5B, ARHGAP5, ZMYM5, AKR1C3, H2AC25, GOLGA2, DIAPH3, CACYBP, GABARAPL2, SAA2, CD59, NAP1L4, FAM111B, VMP1, GINS2, NME1, UBE2D2, RESF1, PHLDB2, SET, RNF13, TMCO1, PHAX, LARP1, ATP6AP2, DDIT4, RNF114, SIVA1, FBXO32, PSAP, H1-2, HIVEP2, MARCHF5, PSMB5, KIN, ECI2, CITED2, FAM24B, MARCHF7, GLRX, BRI3, CENPW, HMGN2, ZMAT3, RNF7, PTTG1, ZNF292, PCNX4, CDCA7L, TRAPPC4, MAP3K2, SERPINE2, BACH1, B2M, RPS16, SRSF2, CYCS, DPH3, KRT18, AKAP8L, SLFN5, LGALS3, PBK, CENPK, ARL4A, RNMT, CFL2, CCL5, PSMD1, HSP90B1, EFNA1, TSC22D3, MYL9, GCC2, VAMP2, TP53I3, RPL34, DHX36, SELENOS, ATP6V0D1, KIDINS220, PPM1G, ATP6V1E1, SAA1, NUDT1, EEF1D, H2AJ, DNAJC3, MLEC, FNIP1, ZFAND5, NNT, IFT20, C18orf32, OSER1, ING1, MT-ND2, PAGR1, PHB2, KRT10, TMSB4X, MTCH1, ATP5MC3, MXD4, C9orf78, OCIAD2, UBL3, ATP5F1E, CSF3, COA8, MLF1, CD109, LEPROT, PLEKHA1, GTSE1, NIPBL, NECAP2, CAMK2N1, MYL12A, C1orf52, ZSWIM6, H1-0, POLR1G, RNF181, MAP1B, SHCBP1, DDX21, SERINC3, GPX4, ZNF217, STIP1, MKI67, DYNC2I2, IER3, ELMOD1, NCAPD2, NFKB2, IER5L, MRPS34, EIF5A2, USP47, UBE2B, LSM1, IMPDH2, AKR1C2, GMPS, JUN, INTS6, PDHA1, IL33R, G6PD, UBE2D3, SPC25, RPL21, SLC25A3, KHDRBS1, TPM2, ATP6V1D, TPM1, TOMM5, HSPA8, REEP5, PRIM1, SQSTM1, TMPRSS15, XBP1, TUBA4A, RPL5, UCHL5, RRM2, AURKA, MT-ND5, ARHGAP18, RPL10A, RND3, ESD, PRDM2, GMNN, EIF5A, RNF6, ZC3H15, MITD1, ACTG1, EEF2, PFKP, PPIL4, PCF11, PRMT1, ARL14EP, CACUL1, TFPI2, PLK1, RPL27, KCNMA1, RABAC1, ATP5MG, GALNT5, CDKN1A, SEC11C, UQCC2, IRX2, ABHD5, WHAMM, PINK1, FAM241A, DHX9, NOSIP, TMEM205, RAB5C, TMPO, ATP6V0C, NUCLEOLIN, HNRNPD, GABARAP, SMC1A, RPL17, AKAP9, CAMLG, PKNOX2, EREG, MKNK2, S100A6, CCDC80, TAF1D, MAP1LC3B, SEPTIN11, FKBP5, SORD, TJP1, GRINA, RPL29, ANKRD1, ARID4B, CS, PCNA, TAF13, CCSER2, WDR26, ATP5F1A, SKP2, IFITM3, DUT, COMMD6, CTSC, SOD2, GNG11, H2AC6, LRPPRC, ATP6V1B2, PDE4DIP, NAV1, ADM, MT-CO3, RPL38, ASPM, LARP6, ASPH, USP14, IGFBP7, PPCS, NDFIP1, CCNG1, CHMP2B, CHMP2A, H1-4, ATP6V0E1, NICOL1, RPS13, SRSF10, RPA3, EIF4B, VDAC1, RPS9, NT5E, TMEM109, COPA, TFAP2A, RACK1, PDLIM4, MT-ND1, NUFIP1, SDF2L1, TMEM123, NPM1, CARD16, DTYMK, IGFBP2, FGF2, BCL2L1, NR3C1, PDRG1, MAFG, CYP51A1, BTG1, GADD45A, RPL7, ANGPTL4, NRBF2, FAM204A, MCM4, PRDX2, IGFBP6, RPS3, MSN, NPTX1, RBMX, YAF2, CIAO2B, CAPZA2, DNAJB9, RBCK1, PAFAH1B3, ILF2, MORC3, FADS1, PIK3R3, SEC11A, ATP5MC1, KRCC1, HIF1A, LATS2, ERRFI1, SNRPD1, H2AC11, RPL9, RHOB, MAST4, GPC1, DNAJC9, SLC38A2, PARP1, BHLHE41, LACTB, NONO, CLIP1, DDIT3, SCG5, PGD, RPL31, POLR3G, PNPLA8, H3C2, RNF145, GAMT, ZNF622, CCDC50, SNX3, ECH1, ATF3, TIMM13, PPP1R2, PNRC1, LRRC59, DNAJC25, THAP2, ZC3H6, ZNHIT1, SREK1IP1, IPO5, ANKRD11, ARRDC4, ZBTB38, SP100, DGKI, RPL28, TUT7, IPO7, EMC7, TMEM45A, CYC1, SH3BGRL3, EIF1, APEX1, ANP32A, MYBL2, ILF3, DKK1, TRIB3, RPL13A, LUC7L3, CCNB2, LY6K, CHMP1B, TIMP1, TIMP2, LAMB3, SPRY4, SEC62, ICAM1, OFD1, FKBP1A, DUSP23, TAX1BP1, RALA, CD320, NASP, IER5, SH3GLB1, BROX, ANAPC13, HNRNPA2B1, ELL2, DHX29, KPNB1, JUP, RPS28, ZFAND3, ATOX1, CKS1B, NT5DC2, S100A9, IMMT, SLC27A5, MCM10, ERCC6, EBNA1BP2, EIF4A2, AURKAIP1, SND1, PPP1R18, BCL6, HSPE1, ZNF148, DDA1, VCP, SMIM3, RPS26, CKAP4, RPL7A, MT-ND4L, TCEAL9, BRD4, FAF2, PROS1, PPP2R2A, RPL23, TMF1, CYBA, CSE1L, BMS1, RPS25, TOMM6, TMBIM6, MFGE8, ZNF644, TRAPPC6A, KLF10, ACAT2, PRC1, TSC22D4, TSPYL2, ZFP36L2, PALM2AKAP2, IRF2BP2, CAP1, SMIM13, RASSF1, WBP4, CHCHD5, RPL23A, EIF3E, TXNDC5, ADISSP, ZFP36L1, KRT6A, FNDC3B, SSRP1, CNOT4, GPBP1, ATP5F1B, INO80D, LARS1, PRSS3, H2AX, RBM22, EEF1A1, HSPD1, TIMM10, ATP6V1A, PHF19, IFI27, P4HA2, TPR, HSP90AA1, HNRNPUL1, C1QBP, RALGPS2, CHAF1A, CLU, SORBS2, UBE2C, LAMTOR3, APLP2, LRRFIP2, PRELID1, CCL20, UHRF1, RHOC, C19orf33, KDM5B, PMAIP1, LBR, CXCL8, MRPS26, PA2G4, WSB1, HSP90AB1, TOMM40, COPE, LAPTM4A, CCN2, PSMG1, NFAT5, DAZAP1, GDF15, RPL3, TAGLN, CAVIN1, CLTB, H3C8, ARF4, HLA-C, WTAP, RBM4, SEC61G, PTGES3, HMGB1, PNISR, TOB1, GUK1, CDK1, C1orf122, RAB14, ANP32E, THUMPD2, PNPT1, MRPL4, TACC3, JMJD1C, OGA, SKIL, BIRC5, PIM3, RAB9A, SRP14, FEZ1, TGM2, CDKN3, SRSF7, TUBA1B, RPLP0, SLU7, MTHFD1, CLTA, HMGA1, TSC22D1, TNFRSF10D, RRM1, NDRG1, BBLN, YY1, CDCA4, COA4, PSMA3, RPS3A, FRS2, TRIM8, CLSPN, TGIF1, SRSF3, CD55, ATP6V1C1, NCAPH, CDCA7, UBL5, MME, CXCL3, HERPUD1, TRAPPC2L, DYNC1LI2, PTTG1IP, H4C3, IDS, RB1CC1, SNRNP70, MRPS27, ECT2, CERT1, EPS8, RBBP7, LRIF1, RPS15A, UGCG, ARRDC3, ZFAND2A, IRS2, TOX4, POLD2, DHRS2, CD63, HTATIP2, NDUFB9, RP9, CLMP, RPL41, SRSF11, NCOA3, PABPC1, ADAMTS1, YBX3, SF3B6, BOD1L1, ARHGAP11A, FABP5, NDUFS8, PAICS, MSH6, NFIL3, FDPS, MND1, AKAP17A, TK1, MED10, IK, ITSN2, GYPC, CENPX, XRCC6, BUB1B, CENPF, CTSD, IL1A, ISG15, RPS2, GRN, EFEMP1, PTX3, MPST, DLC1, PSIP1, CAV1, SPTAN1, EIF2S3, AKIRIN1, HMGB3, HNRNPR, GSK3B, AMOTL2, ZWINT, ACBD3, NAT10, HRH1, LSM6, RYBP, CLK1, CXCL1, RPS20, CHD2, RPS29, QKI, PPIG, MCM3, SDHA, PJA2, IFI6, COXFA4, CLNS1A, ARHGAP29, TANK, SRI, SLC25A37, SAR1A, RASSF8, TPI1, SEZ6L2, CEBPG, TSC22D2, UBXN7, SLC25A10, EI24, LRR1, FAM50A, EMG1, RPS4X, C6orf62, STAT3, RNF115, ACLY, MXI1, PAIP1, HMBS, HNRNPF, NEDD4L, UBALD2, ANKHD1, GOLGB1, POLR2K, OLAH, AKR1B1, RIT1, CCT3, LRP10, NUCKS1, VDAC3, THBS1, CST3, IFRD1, NQO1, SERINC1, MYH9, ESF1, CHIC2, SLC3A2, PSG4, TYMP, GNB4, SBDS, VRK1, IFI16, MT-ATP8, NCAPG2, FAM32A, FGFR1OP2, JARID2, LSM7, SDCBP, OPTN, NCAPD3, SNW1, BRCA1, UBE2T, SLC25A6, RSF1, SLC25A5, COL18A1, SLC39A8, PABPC4, SERTAD1, ELF1, DAD1, CDC20, HBP1, DUSP1, ID3, MTRF1L, EIF3M, ATP5F1D, RSRP1, EEF1G, DNAJB4, CCDC186, RCC1, EAPP, ALCAM, RPL14, ANKRD10, EIF3B, H2AC20, MCM5, IP6K2, NAP1L1, TUBB4B, LAMP1, DTD1, UFM1, TUBA1C, CSTB, IL1B, EIF5, NFKBIE, SLPI, RNF11, ANKRD12, SERP1, ELOVL6, YTHDC1, TNFAIP6, DYNLRB1, ZBTB10, DCXR, UBTF, RPL18A, MIDN, SNAI2, FKBP11, CPEB4, PRPF38B, RPL6, CEBPB, PPP4R2, CHD4, TXNIP, RPS27L, NAA10, PDIA6, SMIM19, TXNRD2, HNRNPC, ARHGDIA, ADI1, VIM, ERBIN, SNRPD2, ELOB, TMEM97, CREBRF, MCM6, BUD23, RPL13, SPRING1, RUVBL2, SRGN, HSPB8, UBN1, CTPS1, ANXA1, SNX2, YIPF5, HNRNPL, PRKDC, BHLHE40, HYOU1, S100A2, SNRPG, CDH13, SYNE2, CLINT1, TMEM265, RAB5A, TCOF1, SNX6, MAP3K13, MAD2L1, KIF11, LIMS1

Column: 41467_2024_51424_MOESM20_ESM.xlsx-exp2_cluster_1_input_genes-AFF4
Genes (111): EIF1, WHAMM, RYBP, ARL4A, YTHDC1, ARL14EP, MAFF, THAP1, ZMYM5, TRMT13, RP9, CDKN2AIP, ARID4B, WAC, PPP1R15A, PPP4R2, UVRAG, SRSF10, YAF2, ALKBH8, SERTAD1, ZC3H6, GADD45A, PMAIP1, PDRG1, SLFN5, TRIB3, BRD2, ATF3, GADD45B, NFKB2, TMEM265, CHIC2, CEBPG, BTG1, RSRC2, CHD2, YY1AP1, CCDC174, NFKBIE, ZBED11, AJUBA, TRIP11, RBM39, FGF2, RSF1, AKIRIN2, THUMPD2, EIF1B, ILKAP, MITD1, SESN2, XBP1, DDIT3, RELB, PIM3, ZEB2, NR1D1, UPP1, RAB9A, SLC3A2, PRPF38B, TARS1, SNAPC1, RNF114, PPIG, SNW1, NRBF2, RIOK3, MAFG, ASB1, NR3C1, KLF10, MORC3, TIMM44, KIN, OFD1, OSER1, TNFAIP3, CLINT1, YARS1, NUPR1, NUFIP1, KLF5, TRA2B, CYLD, GORAB, EPC1, NFE2L2, MIER1, NR1D2, CCNL1, UBE2J2, CLK4, BRD4, CHTOP, FNIP1, LRRC49, CWC22, TAF1D, CIRSR, NFKB1, MARCHF7, TNFRSF9, THAP2, PPP2R2A, TRA2A, TUT7, AHR, IRF1, CARS1

Column: 41467_2024_51424_MOESM20_ESM.xlsx-exp2_cluster_2_input_genes-CREBRF
Genes (35): TIMP2, IFI27, MAP1LC3B, SAA1, PSAP, TUBA1A, OCIAD2, RABAC1, CHMP5, SERINC1, SAT1, OLAH, TIMP1, LAPTM4A, ATP6V1G1, REEP5, BNIP3L, SLPI, YPEL5, TMEM59, SQSTM1, TGM2, FTH1, TXNIP, ATP6V0E1, GRN, IFI6, SAA2, SELENOM, PI3, BBLN, DCN, ELOB, SRP14, S100A13

Column: 41467_2024_51424_MOESM20_ESM.xlsx-exp2_cluster_2_functional_anno-geneID
Genes (19): SAT1, FTH1, TUBA1A, TIMP1, SAA1, TMEM59, CREBRF, CHMP5, PI3, PSAP, BNIP3L, MAP1LC3B, OLAH, SQSTM1, REEP5, TXNIP, DCN, ELOB, SRP14

Column: 41467_2024_51424_MOESM20_ESM.xlsx-exp2_cluster_3_input_genes-ACTG1
Genes (154): HMBS, EEF1D, PRKDC, IMMT, MKI67, MCM7, XRCC5, CALR, EEF1A1, HNRNPD, FEZ1, HSP90B1, RPS16, PHB2, RPL3, MT-ND6, CCT8, SLC25A6, HNRNPR, RPS3, FKBP11, UBE2S, ATP5MC1, MDN1, CCT5, PPIA, PRC1, NOP56, RPL23, RPL23A, EIF3E, MT1E, H1-4, RPL41, DNMT1, HSPA8, RPL4, PTGES3, TCOF1, RPL14, NUCKS1, TMPO, RPL6, LDHB, IMPDH2, STMN1, RPS13, RPL7, CLNS1A, SLC25A5, CENPW, HNRNPA1, HSPE1, NAP1L1, TKT, CD320, HSP90AA1, CENPX, RPL17, HMGA1, H1-3, RAN, FEN1, SNRPD1, ARHGAP18, MYBL2, NASP, MCM3, HMGN2, EEF2, RPS2, PTTG1, ITGA6, SUPT16H, NPM1, IPO7, TYMS, RRM2, FUS, SEPTIN11, MCM4, RPS8, PTMA, ILF3, BZW2, APEX1, RBM3, MT-ATP8, GCSH, CCT6A, PCNA, FBL, HNRNPAB, RPL7A, ATP5MC2, RPSA, MRPL12, MTHFD1, SMC1A, HSP90AB1, RPL13A, NSD2, RPL28, DTYMK, HSPD1, RPS9, BIRC5, RPL31, EIF4B, EEF1B2, CENPF, RPS25, NCAPD3, PARP1, S100A2, RPS29, LMNB1, PPM1G, HNRNPA2B1, HMGB1, RRM1, NUCLEOLIN, CSE1L, NME1, PRMT1, RPS26, HELLS, ANP32B, SERBP1, PDIA4, SLC37A4, ANP32E, TK1, PCLAF, RPLP0, RPL10A, RPL29, SSRP1, PA2G4, PFKP, SNRPF, HNRNPU, H2AX, KPNB1, TUBA1B, RPL27A, RANBP1, DUT, TOMM40, RPL10, PAICS, RABL6, PBK, HNRNPA3

Column: 41467_2024_51424_MOESM21_ESM.xlsx-qPCR_primers-Unnamed_0
Genes (11): MGP, PCOLCE, RPLP0, TIMP3, COL6A3, PAGE5, COL6A2, S100A4, APOE, NPTX2, COL6A1
